Paper: PMC11950294
Gene lists read by software from the paper's tables and supplementary files (Rummagene). Names were converted to human gene symbols, whatever the organism studied; row order is not kept.

Column: 41598_2024_84880_MOESM1_ESM.pdf-1-Gene
Genes (14): GAPDH HIF1A HK2 ITGB1 LDHA LDHB NID1 PKM SNAI1 SNAI2 TWIST1 VEGFA VIM ZEB1
